Paper: PMC7300324
Gene lists read by software from the paper's tables and supplementary files (Rummagene). Names were converted to human gene symbols, whatever the organism studied; row order is not kept.

Column: pr.120.019539.nxml--Mutated_gene
Caption: in epilepsy, sometimes with dramatic responses (Demarest and Brooks-Kayal, 2018; Møller et al., 2019; **Table 4**)  Potential etiology-specific drugs (“precision medicine”) that are currently used or discussed for treatment of severe pediatric-onset epilepsiesDrugs are listed according to mutated genes. For a source of references, please refer to Wang et al. (2017) and Mesraoua et al. (2019). Note that mutations of the same gene may result in different clinical phenotypes, as recently shown for KCNQ2 mutation, in which the majority of patients have loss-of-function mutations but a small percentage have gain-of-function mutations associated with a different phenotype (Demarest and Brooks-Kayal, 2018). Except for everolimus in TSC-associated focal epilepsy and for cannabidiol and fenfluramine in Dravet syndrome, none of the treatments listed in this table have been validated in randomized controlled trials in patients with the indicated mutations, and for some of these treatments, evidence for efficacy is speculative or controversial, with most entries being anecdotal or in fact not “precision” (see comments). Clinicians should not consider this table as constituting support for treatment with these agentsCHRNA4GRIN2AKCNQ2KCNT1PCDH19PLCB1PRRT2SCN1ASCN2ASCN8ASLC2A1STXBP1TSC1 and 2
Genes (12): CHRNA4 PRRT2 SCN2A PCDH19 GRIN2A SLC2A1 SCN8A KCNQ2 KCNT1 SCN1A STXBP1 PLCB1
